Gene lists read by software from the paper's tables and supplementary files (Rummagene). Names were converted to human gene symbols, whatever the organism studied; row order is not kept.

Genes (33): MCOLN1, ALDH3A2, CLN5, ASS1, ARSA, VRK1, IDUA, ATM, RARS2, CLN3, HSD17B4, SMN1, PMM2, BCS1L, TCIRG1, ELP1, SLC12A6, ALPL, GUSB, NPHS1, CRTAP, DLD, AGA, PEX1, ARSB, POLG, HEXA, ASPA, DHCR7, PKHD1, NBN, GALC, SLC17A5
Column: PD-39-369-s001.docx-0-Gene
Caption: criteria and composition of the UMCG ECS panel have been described elsewhere.16 See also **Supporting Information**  Data S1: Supporting information  Click here for additional data file

Paper: PMC6593986
